Gene lists read by software from the paper's tables and supplementary files (Rummagene). Names were converted to human gene symbols, whatever the organism studied; row order is not kept.

Genes (48): CCL8, CXCL2, CCL17, PF4V1, CCL3, CXCL9, CCL4, CCL4L2, CCL21, CXCL6, XCL1, CCL2, CCL20, CCL19, CCL26, CCL25, PF4, CCL28, CCL7, CCL18, CXCL17, CCL1, CCL23, CCL22, CCL14, XCL2, CCL13, CXCL8, CCL4L1, CXCL16, CCL3L1, CXCL11, CX3CL1, CXCL10, CXCL12, CCL15, CXCL13, CXCL5, CCL24, CCL11, CCL3L3, CCL16, CXCL14, CXCL1, PPBP, CCL27, CCL5, CXCL3
Column: gb-2006-7-12-243.nxml--Human
Caption: As shown in Table **1**  The chemokine superfamilyCXC familyCXCL1CXCL2CXCL3CXCL4CXCL4V1CXCL5CXCL6CXCL7CXCL8CXCL9CXCL10CXCL11CXCL12CXCL13CXCL14UnknownCXCL16CXCL17CC familyCCL1CCL2CCL3CCL3L1CCL3L3CCL4CCL4L1CCL4L2CCL5CCL7CCL8CCL11CCL13CCL14CCL15CCL16CCL17CCL18CCL19CCL20CCL21CCL22CCL23CCL24CCL25CCL26CCL27CCL28Other classesXCL1XCL2CX3CL1

Paper: PMC1794421
